Paper: PMC11872851
Gene lists read by software from the paper's tables and supplementary files (Rummagene). Names were converted to human gene symbols, whatever the organism studied; row order is not kept.

Column: 18_2025_5625_MOESM5_ESM.xlsx-Mammalian_ISG-Human_gene_stable_ID; 18_2025_5625_MOESM5_ESM.xlsx-Mammalian_ISG-Human_gene_name
Genes (83): ADAR, APOL1, APOL2, APOL3, APOL4, AZI2, B2M, C2, CASP8, CD274, CD47, CGAS, CMPK2, CMTR1, DHX58, DNAJC13, DTX3L, EHD4, EIF2AK2, ERAP1, FMR1, HERC6, IFI35, IFIH1, IFIT2, IFIT3, IL15RA, IRF1, IRF7, IRF9, ISG15, ISG20, LGALS9, MORC3, MOV10, MX1, MYD88, N4BP1, NLRC5, NMI, NUB1, OAS1, PARP12, PARP14, PARP9, PML, PNPT1, PSMA5, PSMB1, PSMB8, PSMB9, PSME1, PSME2, RBCK1, RFX5, RICTOR, RNF114, RNF19B, RNF213, RNF31, RSAD2, SAT1, SERTAD1, SLC25A28, SOCS1, SP110, STAT1, STAT2, TAP1, TAP2, TAPBPL, TDRD7, TLR3, TNFSF10, TRAFD1, TRIM21, TRIM25, UBA7, UBE2L6, USP18, USP25, XAF1, ZCCHC2

Column: 18_2025_5625_MOESM5_ESM.xlsx-Robust_ISG-Human_gene_stable_ID; 18_2025_5625_MOESM5_ESM.xlsx-Robust_ISG-Human_gene_name
Genes (48): APOL3, CASP1, CASP7, CD274, CFB, CMPK2, EIF2AK2, ETV7, GBP1, GBP4, HERC5, HLA-F, IFI35, IFI44, IFI44L, IFI6, IFIH1, IFIT1, IFIT2, IFIT3, IFITM1, IL1RN, IRF7, IRF9, ISG15, ISG20, MMP13, MX1, MX2, OAS1, OAS2, PLSCR1, PNPT1, PSMB9, RIGI, RSAD2, RTP4, SAMD9, SP110, STAT2, TAP1, TLR3, TNFSF10, TRIM22, TRIM25, UBA7, UBE2L6, XAF1

Column: 18_2025_5625_MOESM5_ESM.xlsx-Tunable_ISG-Human_gene_stable_ID; 18_2025_5625_MOESM5_ESM.xlsx-Tunable_ISG-Human_gene_name
Genes (17): CCL20, CCR1, CEACAM1, CXCL10, CXCL11, CXCL2, CXCR2, IDO1, IDO2, IFI16, IL11, IL6, IRF1, PLAAT2, TNFAIP3, TNFRSF10A, TNFSF13B
